Paper: PMC10327570
Source: Rummagene, which extracts columns of genes from supplementary tables. Genes are given as human symbols even where the study used another organism, and not in the table's order.

Column: Table_1.xlsx-table_1_GEPIA_50-Gene_Symbol
Caption: Click here for additional data file
Genes (49): S100A7, DSP, LYPD3, DSG1, S100A9, FABP5, SFN, RNASE7, IVL, PLA2G4E, NIPAL4, KRT6A, PERP, KRT16, CNFN, KRT17, SPRR2E, PKP1, SPRR1B, SACK1G, SPRR2D, DSC3, CTNNBIP1, SLC10A6, CLCA2, KRT6B, PGLYRP4, IL36RN, TGM1, KRT6C, GJB5, SBSN, KRTDAP, TUBA4A, DSC2, GJB3, KRT5, RNF222, CERS3, S100A8, KRT14, GJB6, SDR9C7, LYPD5, SPRR2A, DSG3, SERPINB5, PKP3, TRIM29
